Gene lists read by software from the paper's tables and supplementary files (Rummagene). Names were converted to human gene symbols, whatever the organism studied; row order is not kept.

Genes (5): AR KIT PDE5A PTGS2 NR3C2
Column: 41598_2023_Article_46648.nxml--Hit_compounds_by_AI-AAM_n
Caption: A total of **1**  The reference compounds and the hit compounds, with the extraction rate and the enrichment factor (EF) value of the hit compounds known to target the same protein as its referenceTargetNR3C2ARPDE5AKIT10PTGS2

Paper: PMC10632405
